Paper: PMC4608133
Gene lists read by software from the paper's tables and supplementary files (Rummagene). Names were converted to human gene symbols, whatever the organism studied; row order is not kept.

Column: 12868_2015_Article_201.nxml--Unnamed_0
Caption: were recruited from the surrounding community by posting to neighborhood email groups (see Table **13**)  Comparison of these two recruiting sourcesAgeGenderAPOECOMTDAT1DBHDRD4
Genes (5): COMT, APOE, SLC6A3, DRD4, DBH
